Source: Rummagene, which extracts columns of genes from supplementary tables. Genes are given as human symbols even where the study used another organism, and not in the table's order.

Genes (1021): ETV5 FAM47A PFN1 CCND3 UBQLN2 CHM PDHA1 SERPINA7 PABPC1L2B AFAP1L2 RNF26 MYOZ2 SLC5A11 ZNF711 ATP2B4 ARMCX1 NLGN3 TAF7L SHISA9 SOD3 TBL3 MTFR2 DAAM2 CHST7 SOWAHD FGFBP3 ARMCX2 ERCC6L2 THOC2 MED12 IRAK2 BRWD3 CEP112 CUL2 CD180 SMC3 RAB40AL PASD1 CLCN4 CWC27 PLS3 GABRE EDEM3 NFIX MAGEA8 FYN WDR44 NUDT10 ALG13 TBL1X MSN RADX GPRASP3 AMN IFITM3 SH3BGRL MXRA5 PTPRB MOSPD2 PMP22 DYNLRB1 ACTR10 TTC28 AKAP14 MPC1L GNS BCL6 WIPF2 HUWE1 USP51 GADD45B ELF4 FOXK2 FANCB ZFX TAF1C ZNF385A NRK EFCAB11 RLIM LIMD1 MAGIX PRPS2 FRMPD4 SFXN3 MMD2 PXDN PRDM11 MT4 SMARCA1 SBDS ARMCX6 CSNK2A3 MTMR2 SLC25A53 AOAH TMEM255A ZC3H12B CCDC146 CT45A10 GUCY2F FOXR2 CLCN5 TSR2 XIAP TLR7 PPWD1 DHX15 CHRDL1 DCAF8L1 MRPS28 FOXP3 RBFOX2 DUSP4 TBC1D8B KDM5C MBD3 ARHGAP4 ADAMTS16 MAGEE1 CCN4 SMIM24 TBX22 SAGE1 PIGF RBM3 TASOR2 EZHIP NPTX2 MEF2A GAGE1 VCX2 COPG1 KLF2 GATA1 DNAAF6 PCYT1B ZNF841 SHROOM2 RPS10 PACRG CFAP47 APBB2 PTPRS ILKAP EGFL6 CD99L2 ATG4A ANKRD44 FBXL14 CCDC89 ZBTB20 EIF4ENIF1 KLHL13 MCTS1 MXI1 FTSJ1 RFTN2 DERL3 STK26 SCD BACH2 TEX13D DCAF8L2 ZBTB16 ZNF75A XAGE2 SMS PHF6 ETDC RNF24 EFNB1 TBC1D15 ZNF429 SRFBP1 CT45A3 KLHL36 CXorf66 COL4A6 AFF2 ZNF180 ZNF521 PPP2R2B GPR174 PDZD4 ANKRD50 NR1D1 CHIC1 BEND2 CCT5 DIAPH2 SLC6A14 ARSF RPS6KA6 SOX3 XRCC5 ZNF225 STARD13 FOSL2 RPL30 LPP HS6ST2 SLC38A5 PBDC1 FBLN5 CNKSR2 IGFBP7 C8orf82 HTR2C TNMD DDX53 OPHN1 ARHGAP6 KGD4 ZNF155 XAGE3 CTTNBP2NL MCF2 SLC16A2 TCEAL3 NME1-NME2 LPAR4 FAM156A MFSD2A LDOC1 KCTD1 PEDS1 ASAP1 SH2D1A FGF13 MAGEB18 LAMB1 MAPK6 PPP4R3C MAGEC1 ZC4H2 PARP1 CNNM4 HES1 SH2D4A NR2F2 SLC39A11 MAGEB17 WWTR1 DGAT2L6 PSMG4 PLXNB3 TCEANC SLITRK4 SDF2 IGBP1 PCSK1N PRXL2C RFX5 NHSL2 SCRN3 LGALS3 WDR13 CCNQ NFYB PGAM4 RASA3 FABP7 YIPF6 MAF TTLL1 PTPRA MGAT5 SMURF1 CCDC196 CLDN2 ARMCX4 AQP11 SATL1 TEAD1 NXF2B NAP1L3 PCDH17 GALNT17 CYSLTR1 DCAF12L2 MTCL2 MINDY1 CEBPD TADA1 RP2 SMPDL3A SPANXN2 HSD17B10 ITPR2 MAP1B SFI1 RPLP1 MSL3 CRIPTO3 SPIN2B SNTG1 PRKCA GPRASP1 FAM120C ARMCX5-GPRASP2 PNMA5 ROPN1B HDAC6 TMEM47 ID1 MARCHF3 ZNF182 UPRT PHKA2 DNAL4 PLAC1 IL13RA2 COA8 CLTRN PCDHB1 STARD10 SERPINE2 BCL2 ABCA8 KANK1 PREP ATF1 TRPC5 NYX AKR1E2 EMP1 NOTCH2NLC CNIH3 MBNL1 SAMD5 CDHR3 DNAJC11 MINK1 ATRX KCNU1 CASQ2 THBS2 KIAA1210 ACTRT1 BRWD1 MED13L LDLR STXBP4 ZMYM5 RHOXF1 PORCN MOSPD1 NONO AKNAD1 CABLES1 SSU72 SSH1 OR13H1 APLN SLC25A43 GK PRMT2 TTC29 VPS8 C22orf39 TNNI1 DPYSL2 DACH2 DIPK2B PGK1 DAPK3 ATP1B4 PLEKHG1 CDRT4 ARSH ARHGAP36 DDX3X SAXO6 ARX NFATC1 TGFBR3 TRAF2 DOCK11 RTL3 NEXMIF GOLPH3L LAMA3 STIL MOB2 GPR143 SYP TMEM45A ATP6AP2 ZIC3 F8 PAGE4 ZNF267 JARID2 TCIM SRSF1 ATP11C SUMF2 MTUS1 PCBP2 HILPDA PNPLA4 KLF8 CHD7 TCEAL7 PTCHD1 UBC SPTBN1 PPM1G OFD1 SPANXD MAGEE2 EOMES EIF3B GAGE10 UTRN TEX11 NR0B1 UPF1 SCML2 ZCCHC18 VCX C1orf198 NCAPH ANOS1 FAM222A RIPPLY1 NME7 ETDA TCF4 SMG6 AWAT1 TKTL1 GINS2 SPIN4 XK KLHL33 PHLDB2 HCCS LPL IRF2 DYNLT3 XKRX CNGA2 FRMD7 FMR1NB GEMIN8 VCX3B HDAC7 FRMPD3 LONRF3 TRIM8 ITM2A TPRKB MID2 HEPH VMA21 WFDC1 ESX1 LANCL3 ZNF75D MAGED4B DUSP9 TFPT RBBP7 BMP15 NSDHL ZMYND11 ACTN4 UBR1 KCTD15 ARGLU1 NAB1 SYNM CTPS2 TRO GPC3 PNMA6F NRP2 MAP7D2 POLRMT ST3GAL1 BCORL1 ADGRG2 ETDB PRDM12 VGLL4 RTF2 ITIH6 KHDRBS3 OTC STARD8 UACA ZDHHC15 PIWIL1 HEYL AWAT2 MLLT10 GNB1 SPANXN3 CACNA1F HAX1 ARL15 NKAIN3 EEF1D REPS2 TXLNG SEC14L1 ATG4C ERAS PRPSAP1 CXorf51B CD40LG ARID5B PRCP RTL4 ADAMTS1 ALDH7A1 PRDX4 MKRN2OS PNMA3 LHFPL6 MAGEA10 LAMA4 TMEM160 IQCE CBX7 EMILIN2 ZNF547 EDA2R XAGE1B FAM47C GLOD5 HMCES SCP2 DHCR7 FABP5 APOOL BEX3 ZNF185 SAV1 TMEM167B TACC2 C2orf42 USP26 TCEAL2 CT47B1 PAGE1 PRICKLE2 EPHX3 WBP2 MAGEB1 NHS RAB33A SORCS2 PLEKHM2 PRNP PRRG3 SORT1 PIGV LRRCC1 PPP1R14C CENPL AMER1 EDA PIAS1 KCNE5 NPAS3 SLITRK2 EID1 GNAQ SLC4A4 SYTL4 CBLL2 ENOX2 TBC1D25 BTK PET100 PIK3R1 MAGEA4 ATP6V0A2 IFT43 POTED SLC20A2 NFIB UBE2NL CCNB1 SLC9A7 PSD3 PTPN14 CACTIN WWC3 SPANXN1 ABCB7 PCDH19 GALK2 NNMT AMOT TCF7L2 CFP MID1 SLC71A2 ITGB6 OPN1LW MAOA CSNK1G2 GRIA3 DEXI L1CAM ZNF609 RETREG1 SLC25A25 DGKK BICD1 TMEM254 MBNL3 AQP7 XAGE5 A2M INTU ZNF223 CPXCR1 BMP10 YME1L1 RYBP PPP1R2C CELF2 MORF4L2 MAGEA12 ST3GAL4 CHD9 AGAP1 SERPINB8 THBS1 BRCC3 PRIMA1 CDX4 DLG3 CYSLTR2 PRPS1 ERBIN SMPD3 P2RY10 GPC4 PJA1 CITED1 MTMR1 SEPTIN6 RNF112 NDUFA1 SPATA13 ARSI PSAT1 CDH5 ARHGAP12 PRRG1 CHST3 SOX2 RAP1B PON2 CEP97 PAQR8 SMIM10L2A RAI2 KLHL34 GDPD2 RPS26 ABCC1 DDX5 OLFM1 INCENP ARHGEF11 ALAS2 GBGT1 NDP MIMS2 FHL1 UBA1 ZCCHC3 PCDH11X TMEM106C CYLC1 PSMD7 YY1 STON1 GPM6B RS1 ZCCHC13 PHF8 VCAN GNL3L CFAP20 CRISPLD2 MAGEB5 GNRH1 PAK3 INSC TTLL4 FGF16 TRIB2 ERN1 QTMAN ABHD2 LHFPL1 OSMR MAOB UTP14A FAAH2 GRAMD2B KCND1 GABRQ MBOAT2 HMGB3 RRAGB ZNF275 FRMD5 ARL13A COX5B TRIP4 TXN2 F9 MTM1 SH3KBP1 MAGED1 FGGY LIFR DUSP1 CNKSR3 MAP4K4 PABPC5 RAB39B TFDP3 AMELX SAT1 TREX2 HMGN5 ARAF ZDHHC9 RTL8A VSIG1 CIPC FAM133A WASF1 ZNF165 PDK3 ZBTB22 SEMA4B MAGEA11 SPANXN4 FGD1 PDE8A ASCC1 POF1B GRPR MAGEA1 MSTO1 LUZP4 PGRMC1 CCDC22 FAM9A UBXN1 MIPEP SUV39H1 RHOJ SCARB1 RARB PLP1 MPRIP NDUFB11 RGN GJB1 TMSB15B GFOD2 FAM3A TMEM185A FAM47B UXS1 ZNF81 ARK2N SLC75A1 TSPAN7 NUDT2 LRRC49 FAM53B SPANXC TMEM164 MAGEC3 CD9 ZMAT1 HLF PWWP3B ZHX2 PNMA1 WDR73 RTL9 COPRS NLGN4X MORC4 ZNF41 KBTBD6 FADS2 TCEA3 OTUD6A SPECC1 STEEP1 ECHDC3 SPC24 AR ABL1 KLHL4 GNPTAB NRBF2 DHX40 WAS DRP2 PREX1 MFAP4 ARMCX3 SASH3 CRYAA ACTR6 DUSP3 NEDD4L SORBS1 OSGIN2 MTMR8 MMGT1 SERPINB9 EPB41L1 NXF3 FRMD4A SMPX ATP2B3 TLR4 FZD8 TTLL12 AMBRA1 XPNPEP2 USP9X ATAD3B SPIN2A CENPO TAF9B SGMS1 SSR4 TMEM132B MAMLD1 STS EML6 DOT1L FATE1 RAB41 GRAP2 MAGEB2 MRPL51 SETD1A MED15 EFHC2 SOX5 FTHL17 HDX TJP1 C12orf57 LPAR1 ARHGEF12 FOXO1 MOGAT1 USP39 POLR1A TEX13C FAM9C MAP3K15 TENM1 MYO10 SPATA12 ARID1B CLDN34 VPS45 IGSF1 IDS SCOC CARD10 ASB12 NEDD9 MX2 SPRY3 COL4A5 CUBN NID1 SSBP2 ASB11 PAAF1 AKAP4 CETN2 ABCA1 PHEX TENT5D GLUD2 NAV2 HNRNPH2 FAM9B DTL MAFA ZNF280C IL13RA1 POLR3H STAG2 ZNF789 FBXO25 MGA APC GEM TRPC5OS LSM4 CASK ARSD NUCKS1 TNKS2 DEPP1 GABRA3 PRR32 HOOK2 ZXDA BEX4 IGSF9B SKIC2 CLDN12 CSAG1 RBMXL3 POP1 RBMX2 ADGRG4 GALNT2 SCML1 SLU7 HSFX4 ZNF860 DMD USP7 DGKI MAGEB4 CDADC1 RPS6KA3 IL1RAPL1 RBM10 RPE CDKL5 BCOR BNIP3 RGS3 ZKSCAN5 IRS4 ZNF462 AGTR2 FRMD3 MCM3 CYBB RNF128 ADGRG1 CYP27C1 FGF1 CMYA5 TEKT3 BTBD7 CXorf58 KRABD4 CT83 H2AP MAGEB10 SPIN3 ZNF611 BAG3 HNRNPL SPRED2 HSFX1 SPATC1L SLC25A13 NID2 ZBTB17 POU3F4 RTEL1 TBC1D22A ADI1 OPCML TCEAL8 EGFLAM CTAG2 RTL5 EHBP1 TEX13A PNMA6A ZXDB ZCCHC24 CCNL1 FAM168A SLC4A7 NLRP2B DCAF12L1 JADE3 TNS4 GPR101 RPS4X IL1RAPL2 NDRG1 MAGEB16 COQ7 MID1IP1 MAGEC2 ADGRB3 NBDY NALF2 ADCY3 GCH1 AMMECR1L C11orf91 PACSIN2 PNMA6E AXL CKLF IQSEC2 PDE9A
Column: media-2.xlsx-Supp_table_2-Nearest_Ensembl

Genes (1025): LHFPL6 CHM BTBD7 STK26 GALNT2 SPANXD NRBF2 COL4A6 ZBTB20 USP9X MYO10 ABHD2 TJP1 CENPO NEDD9 NME7 TLR7 GNPTAB TBC1D22A NR2F2 CHRDL1 FANCB CSNK2A3 THOC2 DDX5 WASF1 SERPINA7 DLG3 CRIPTO3 ZNF841 PCDH11X WBP2 CYP27C1 PNMA6F MAFA AKAP4 MAGED1 PTPRS DNAL4 MAP1B IDS SLC5A11 MAGEA1 ZIC3 PEDS1 HES1 SMPX NID2 XKRX MAGEA4 ESX1 SCARB1 PAGE4 MAGEA8 SCOC MAGEA12 CACNA1F NONO ZNF41 MAGEE1 BCL2 AWAT2 VPS45 ANKRD44 FGGY USP26 RPLP1 GAGE10 PGRMC1 UACA PLP1 MSN PIAS1 NDUFB11 ATP2B4 KRABD4 SGMS1 PMP22 AMBRA1 SAXO6 MGA KDM5C FGD1 TMEM132B TXN2 GCH1 CNNM4 GPRASP1 HDX SLC25A53 VCX2 CBX7 ZC4H2 ANOS1 ARHGAP11B PLEKHG1 TAF7L RTL5 PTCHD1 BTK LRRCC1 ARMCX4 AMN IGSF1 NALF2 IFT43 MCF2 SLU7 ARMCX3 SAGE1 ADGRG2 PRDM11 HMGB3 UTP14A DHX40 MAGEC3 USP7 PHEX DTL STXBP4 CCN4 CNIH3 POLRMT THBS1 PAK3 OSMR ZNF223 VGLL4 SAT1 ZNF547 HDAC7 PSD3 MGAT5 DOT1L NHSL2 NLGN4X MOSPD2 MIMS2 ERN1 GPR143 GRPR WWC3 SLC9A7 SMIM10L2A NYX ZMAT1 ZNF609 ADGRG4 CTPS2 MAOA FAM120C DMD CCT5 ZC3H12B ARMCX6 SASH3 MBOAT2 ALAS2 SUV39H1 BAG3 AMMECR1L SPRED2 FABP5 EPB41L1 CD99L2 MED13L RBFOX2 ARL15 MEF2A HUWE1 ZNF75A CITED1 CHD9 ZCCHC24 NID1 GPR174 AGTR2 UBC CD40LG APLN GLOD5 SH2D4A KCND1 KANK1 MSL3 BEX3 SMS UBA1 MFSD2A MCM3 MRPL51 SSH1 TCEANC CHST3 ASB3 RPE CCDC89 PPP2R2B LPP DHCR7 PREX1 ID1 AWAT1 POLR3H FAAH2 MAP4K4 SOD3 ELF4 DGKK PWWP3B PCDH17 CEBPD MAGEB1 ZNF280C MAGEB18 AXL RAB40AL MAGED4B PRPSAP1 GBGT1 PRMT2 ABCA1 GPM6B MAOB CEP112 RBMXL3 PAAF1 MED15 KLHL36 CCDC196 MFAP4 XPNPEP2 ZNF165 XAGE5 GNRH1 INSC PDK3 SEMA4B GNL3L GNAQ CETN2 TXLNG ETDA UPRT ZNF711 CLDN34 ZNF789 WAS SLC20A2 JARID2 ARGLU1 ETV5 POU3F4 GPRASP3 RTL9 ACTR6 MAGEB10 MOGAT1 MOB2 ASB11 SEC14L1 AFF2 LIFR CYBB PBDC1 PET100 MED12 ALDH7A1 EEF1D MTMR1 TKTL1 RETREG1 GEMIN8 ARAF MAP3K15 APOOL SPANXC ASB12 PHF6 SCP2 DHX15 RPS26 BNIP3 PLAC1 DGKI SRSF1 SLC4A4 CCNL1 GATA1 ATRX FHL1 ABCA8 FOSL2 DYNLT3 EDA2R SLC4A7 SLC75A1 ATP11C SMPDL3A ZNF385A DCAF12L2 ARSF SLITRK2 USP51 TRPC5OS APC MAGIX ZNF275 ADI1 SNTG1 GRIA3 DGAT2L6 EIF3B FOXP3 ZNF225 OPHN1 PPWD1 PDE9A EMILIN2 MAGEC1 HLF LPAR1 AMOT CNKSR2 NCAPH ARHGAP4 ZBTB17 SLITRK4 RTEL1 BEND2 TEX13D HNRNPL PGK1 SPATA12 ARK2N SMIM24 RAB39B TCF4 PRICKLE2 SOX3 ZNF180 KBTBD6 DNAAF6 HNRNPH2 BRCC3 FATE1 PON2 SOX5 ZKSCAN5 LRRC49 DRP2 CSAG1 GALK2 GNB1 RYBP DIAPH2 PXDN MAGEB5 PRXL2C PRPS2 TADA1 LHFPL1 WWTR1 C11orf91 THBS2 UBXN1 SPIN4 OR13H1 PRPS1 COPRS RTL4 PRRG3 TEKT3 TMEM47 TCIM XAGE3 ZMYM5 RARB PRDX4 PIK3R1 MIPEP KLHL34 EZHIP NUDT10 ARHGAP12 MRPS28 ARSH SSR4 NR0B1 EDEM3 SPANXN1 ATP6V0A2 MOSPD1 ASCC1 CCDC146 TAF1C RNF24 FAM168A SPIN2B IGSF9B PFN1 RAP1B KCNU1 BCORL1 PCBP2 TNMD FMR1NB ZNF182 ADCY3 TBC1D25 C8orf82 EGFLAM PORCN PSMD7 ZBTB16 FABP7 STON1 RBM10 SYNM SERPINB8 IQSEC2 PHLDB2 GOLPH3L MINK1 IGFBP7 KLHL13 CHST7 KCTD15 RHOJ OTUD6A REPS2 CTAG2 CHIC1 CUL2 NRK EFCAB11 NRP2 TCEAL8 PNMA5 ITM2A EID1 MAGEB2 COPG1 SYTL4 SPANXN2 NKAIN3 TFDP3 GADD45B PABPC5 MINDY1 SBDS SCD SFXN3 TEX13C PCDHB1 LPAR4 PRKCA PCSK1N MCTS1 HMCES BICD1 AKAP14 NAP1L3 YME1L1 SMG6 SATL1 TTC28 MID2 DEPP1 SORBS1 HCCS STARD10 PHF8 SPANXN4 GPC4 ZXDB IL13RA1 PRRG1 UBE2NL UPF1 ZNF81 CCND3 HSD17B10 CSNK1G2 MTUS1 EPHX3 PDZD4 JADE3 NPTX2 PRDM12 KLHL4 SKIC2 AMER1 IFITM3 PCDH19 RFTN2 CENPL HAX1 AMELX FYN SERPINE2 TCF7L2 NLGN3 SCRN3 ADGRB3 PIWIL1 RBM3 ATG4C FTSJ1 STARD13 CHD7 MAGEA11 PREP ATP2B3 MMGT1 RPS4X DUSP4 SLC71A2 RHOXF1 MAGEC2 VMA21 HSFX4 EMP1 PACSIN2 DUSP1 NME1-NME2 AKNAD1 TCEAL3 UBR1 SLC25A25 TAF9B ARHGAP36 STIL SAV1 VCX MBNL1 SMPD3 MT4 PGAM4 A2M PNMA1 LONRF3 SMURF1 MAGEB17 LDOC1 TNS4 ARSI PPP4R3C GDPD2 MBNL3 FADS2 RGS3 CCNQ MKRN2OS ZFX MTCL2 SLC38A5 FAM47B CFP TBL3 SMARCA1 GABRQ NBDY IQCE ERCC6L2 DUSP9 ETDB DAPK3 MAMLD1 HMGN5 DDX3X CUBN FGF1 ABCC1 GRAP2 C12orf57 FRMD4A RTF2 TRIP4 LAMA4 PACRG MYOZ2 DAAM2 EHBP1 TLR4 GINS2 DUSP3 SHISA9 RS1 TMEM160 MXRA5 MID1 CT45A3 ITGB6 WDR13 NLRP2B TMEM106C ZDHHC9 KLF8 FRMD7 GK F9 VCX3B GEM PLXNB3 KLF2 MAGEA10 ZNF521 ZNF429 SFI1 DCAF12L1 BEX4 FTHL17 ARMCX5-GPRASP2 WIPF2 ZNF155 FBLN5 MTM1 OLFM1 OTC GRAMD2B SRFBP1 FAM222A ERBIN MSTO1 FZD8 PRR32 NPAS3 PRCP FAM133A ARID5B YIPF6 MPRIP ABCB7 RRAGB DOCK11 GABRE LGALS3 EFNB1 ECHDC3 MAGEB16 FOXO1 BRWD1 TMEM45A IL1RAPL1 TEX13A NFATC1 POP1 HSFX1 NXF2B EML6 PTPN14 TSPAN7 TCEAL7 OPN1LW BRWD3 GUCY2F AR P2RY10 TRAF2 C2orf42 BACH2 BCL6 XAGE1B HEPH LUZP4 AQP11 POLR1A RBMX2 CABLES1 RPL30 DCAF8L1 CBLL2 SCML1 L1CAM PNMA6E ZNF185 SH3KBP1 CMYA5 MAF CTTNBP2NL NFIB KIAA1210 EGFL6 MPC1L PRNP PNMA6A MAGEB4 ARMCX1 ARHGEF12 FAM3A PLEKHM2 NEXMIF ZNF462 CRISPLD2 ARID1B LAMA3 TBX22 C22orf39 NFIX DPYSL2 HS6ST2 CACTIN TBC1D15 CIPC PLS3 TRPC5 ALG13 PHKA2 LIMD1 GJB1 TMEM167B TEAD1 CCNB1 MBD3 EDA COX5B CKLF CARD10 TTLL4 FAM53B TFPT FAM9C IRS4 PNMA3 WFDC1 RTL8A USP39 NUDT2 SLC39A11 IGBP1 MTMR8 ZCCHC13 FSTL1 RNF112 UXS1 IRF2 RGN PCYT1B ZNF75D CDKL5 RPS6KA6 TRIM8 RPS10 PARP1 PAGE1 CPXCR1 CLDN2 HDAC6 TENT5D STAG2 HILPDA RAB33A EIF4ENIF1 SLC6A14 ARHGEF11 NNMT CFAP20 GNS TTC29 GPC3 RNF128 RBBP7 ZMYND11 LPL ADGRG1 SERPINB9 ARX NSDHL CD9 POF1B SCML2 ASAP1 SOWAHD ZXDA SPIN3 LDLR ENOX2 LAMB1 ANKRD50 TMEM185A NAB1 AQP7 CDX4 TBC1D8B CDH5 TCEAL2 AFAP1L2 VCAN BCOR CRYAA SPANXN3 PIGF ATP1B4 GABRA3 FGFBP3 KCTD1 MAGEE2 GPR101 SLC25A43 TRIB2 MAPK6 HOOK2 ZNF611 ATF1 CDHR3 TSR2 CNKSR3 ST3GAL4 SUPT20HL1 ROPN1B PSMG4 OFD1 FRMD3 MXI1 SETD1A OSGIN2 CCDC22 PASD1 ILKAP FRMPD4 CXorf51B VSIG1 EFHC2 STARD8 IL1RAPL2 GLUD2 MX2 SORT1 DNAJC11 BMP15 MID1IP1 ATG4A OPCML AGAP1 CLCN4 TTLL1 PSAT1 INTU FGF13 FAM47A ACTRT1 COL4A5 CLTRN SH3BGRL DDX53 PNPLA4 RIPPLY1 SDF2 CYSLTR1 RLIM EOMES SSU72 MORC4 WDR44 C1orf198 FRMPD3 FOXK2 TREX2 BMP10 SORCS2 IL13RA2 AKR1E2 TMSB15B DCAF8L2 CLCN5 XRCC5 F8 GALNT17 SLC25A13 FRMD5 KLHL33 AOAH QTMAN CASQ2 RAI2 MLLT10 TMEM255A RNF26 PABPC1L2B MAP7D2 TASOR2 ST3GAL1 FBXO25 SHROOM2 XK LSM4 PTPRB CDRT4 ZDHHC15 NEDD4L FAM9A ZHX2 TENM1 ZBTB22 NUCKS1 UTRN STS ARHGAP6 MTFR2 PIGV FAM156A SEPTIN6 SUMF2 ZNF860 CYSLTR2 TBL1X TCEA3 TTLL12 DIPK2B CT47B1 ADAMTS16 STEEP1 SPATA13 SPRY3 CELF2 NXF3 CXorf58 SMC3 RAB41 APBB2 SAMD5 PAQR8 NDP WDR73 CD180 DACH2 TRO SH2D1A ABL1 SSBP2 FOXR2 HEYL GAGE1 RTL3 VPS8 SPATC1L ARSD COA8 ETDC CASK CT83 NDRG1 KCNE5 IRAK2 SOX2 ZCCHC3 MTMR2 TNNI1 FGF16 PDHA1 NFYB PTPRA CEP97 RPS6KA3 MMD2 SPC24 KGD4 PPM1G RFX5 SYP CFAP47 TNKS2 SLC16A2 ZCCHC18 ATAD3B CLDN12 H2AP DERL3 DEXI ACTR10 POTED HTR2C KANTR CXorf66 TGFBR3 RADX FAM9B TMEM164 TEX11 RP2 INCENP ATP6AP2 NOTCH2NLC ZNF267 XAGE2 ARMCX2 FBXL14 GFOD2 CT45A10 CDADC1 PDE8A RASA3 FAM47C CWC27 ARL13A TACC2 ADAMTS1 DYNLRB1 TPRKB LANCL3 ITIH6 ERAS SPECC1 SPTBN1 XIAP COQ7 PRIMA1 CYLC1 ITPR2 CNGA2 PPP1R2C PJA1 NDUFA1 KHDRBS3 UBQLN2 NR1D1 NAV2 MORF4L2 YY1 PPP1R14C SPIN2A TMEM254 NHS ACTN4
Column: media-2.xlsx-Supp_table_2-Gene_Name

Genes (234): UPF1 SLC39A11 MED15 SFI1 ZBTB22 PACSIN2 FAM9A CELF2 DHCR7 KBTBD6 PIGF MTFR2 NR1D1 PON2 TASOR2 OPN1LW PEDS1 MAP1B QTMAN ACTR6 ZNF547 RPS26 FABP7 RAB41 SLC71A2 NME1-NME2 FGF13 ACTR10 STIL BNIP3 ARHGEF11 EIF3B RFX5 PTPRA ZBTB17 LDLR CEP112 PIK3R1 MAP7D2 ABL1 MIPEP CHRDL1 GEM ERBIN LHFPL6 ARHGAP36 SMC3 DHX40 TTLL1 SHROOM2 PMP22 SDF2 LAMA4 SOX2 TRIB2 CFAP20 SRFBP1 USP39 AGAP1 DERL3 NOTCH2NLC MINDY1 ARID5B TTLL12 THBS1 TNKS2 SLU7 DEXI NUCKS1 TMEM106C UBC COX5B TCF7L2 PARP1 GPRASP3 MTUS1 MPRIP WDR73 DDX5 DTL MAFA ZBTB20 CPXCR1 ARK2N UBXN1 POLR1A MTCL2 IRF2 GRAMD2B HAX1 SLC20A2 BTBD7 TFPT NAB1 TRIP4 DAPK3 TRAF2 CSNK1G2 FAM53B TCF4 CCDC89 BICD1 MAGEC2 YME1L1 KGD4 TAF1C SAXO6 FBXO25 DOT1L MBNL1 XAGE5 NME7 USP7 PAQR8 TPRKB LAMB1 XAGE2 ZNF611 CHD7 SYNM MAGEA4 MRPS28 ANKRD44 PORCN EMP1 UXS1 SSU72 CRISPLD2 RAP1B ANKRD50 CCT5 KIAA1210 HOOK2 C2orf42 DNAJC11 LRRC49 GNPTAB OSMR TBC1D22A FBXL14 GNB1 CENPL MSTO1 RPL30 ZNF155 EIF4ENIF1 FRMPD4 PTPN14 RNF26 TMEM45A RYBP ATG4C TBL3 PPWD1 RTF2 CNNM4 APC COQ7 PNMA5 ATP6V0A2 SPRED2 ZNF225 NONO NFYB SETD1A SUMF2 ILKAP MRPL51 TBC1D15 SCD ZNF841 FOXO1 PET100 MED13L FOXK2 ZNF75A MAPK6 AMMECR1L WASF1 NFIX ZKSCAN5 VPS45 ITPR2 GNS RETREG1 LIFR CT45A10 ID1 PPM1G GINS2 GOLPH3L PRDM11 AXL TGFBR3 PCBP2 UBR1 VGLL4 TBX22 GFOD2 NEDD4L CNKSR3 EEF1D NFIB SPATC1L TXN2 FAM9C PNMA3 IGFBP7 TKTL1 NNMT SMPD3 CKLF PRKCA STXBP4 PPP2R2B SRSF1 CCNB1 RIPPLY1 POLRMT CCDC146 ZNF223 RNF24 TMEM160 AWAT2 SAV1 COPRS TTC28 ZCCHC3 STARD10 MAGEA1 CLDN2 ZNF860 SBDS SKIC2
Column: media-2.xlsx-Supp_table_3-Nearest_Ensembl

Genes (237): TTLL1 PMP22 RETREG1 CKLF SLU7 ZBTB22 SPRED2 CELF2 ARID5B COQ7 MRPL51 PIGF TTC28 SFI1 TMEM106C TGFBR3 KBTBD6 STARD10 TBL3 SMC3 LAMA4 DOT1L TAF1C MRPS28 ABL1 FBXL14 PNMA5 ILKAP ANKRD50 PTPN14 FAM9A CPXCR1 HAX1 MAGEA4 ZNF611 UBXN1 WASF1 MTUS1 PARP1 ATG4C RFX5 MED15 SOX2 RAP1B PRKCA MINDY1 C2orf42 MED13L NME7 CSNK1G2 NFYB ZKSCAN5 AMMECR1L DHX40 ZNF841 EIF3B SUMF2 MAP7D2 NAB1 MAP1B TFPT NNMT SKIC2 ITPR2 ERBIN GNPTAB POLRMT RYBP CFAP20 TTLL12 SETD1A FOXO1 PAQR8 ZBTB20 PPWD1 VPS45 DAPK3 NEDD4L RIPPLY1 LRRC49 PACSIN2 PRDM11 SAV1 MTCL2 SYNM SLC71A2 SBDS SDF2 SPATC1L NUCKS1 CEP112 STIL RAB41 ZNF155 UBR1 CCDC89 TASOR2 ZNF75A PIK3R1 GEM NOTCH2NLC PON2 LAMB1 TCF7L2 RPS26 DTL PORCN YME1L1 GINS2 CRISPLD2 ACTR6 GRAMD2B MBNL1 MIPEP BTBD7 TKTL1 CCT5 NFIX FABP7 XAGE5 SSU72 UXS1 TBC1D22A ANKRD44 SLC20A2 GNS TNKS2 TMEM45A PET100 RTF2 GNB1 MAFA TBX22 COPRS CCDC146 OPN1LW PCBP2 SHROOM2 CNNM4 ZNF223 ZNF860 GPRASP3 NR1D1 FAM53B POLR1A RPL30 TRIP4 DDX5 ARHGAP36 TMEM160 COX5B HOOK2 AGAP1 BNIP3 DERL3 MPRIP TRIB2 TBC1D15 ZCCHC3 ARHGEF11 IRF2 MAGEC2 BICD1 LDLR KIAA1210 RNF26 FRMPD4 OSMR SLC39A11 SUPT20HL1 STXBP4 GFOD2 VGLL4 XAGE2 TCF4 DHCR7 WDR73 USP39 PEDS1 PNMA3 DEXI CCNB1 EIF4ENIF1 TRAF2 CNKSR3 NONO ZNF225 ATP6V0A2 FOXK2 LHFPL6 SRSF1 KGD4 MAGEA1 APC SCD NFIB SMPD3 ACTR10 AWAT2 MSTO1 LIFR FGF13 ZBTB17 CLDN2 ID1 IGFBP7 TXN2 USP7 SAXO6 UBC ARK2N UPF1 EEF1D FAM9C THBS1 DNAJC11 PTPRA FBXO25 ZNF547 PPM1G EMP1 AXL CENPL QTMAN TPRKB ASB3 NME1-NME2 RNF24 ARHGAP11B GOLPH3L CHRDL1 SRFBP1 CT45A10 MTFR2 MAPK6 CHD7 PPP2R2B
Column: media-2.xlsx-Supp_table_3-Gene_Name

Paper: PMC10996669 (part 1 of 2)
